Paper: PMC5674492
Gene lists read by software from the paper's tables and supplementary files (Rummagene). Names were converted to human gene symbols, whatever the organism studied; row order is not kept.

Column: BMRI2017-8717369.nxml--Unnamed_0
Caption: psoriasis. Nine genes were upregulated in psoriasis in both datasets. Notably, as shown in **Table 5**  Genes related to lipid metabolism were dysregulated in both datasetsPLA2G4DPLA2G4EPLA2G2FPLA2G3PLA2G4BJMJD7-PLA2G4BPLA2G2AAKR1B10AKR1B15
Genes (8): AKR1B15, JMJD7-PLA2G4B, PLA2G2A, PLA2G2F, PLA2G3, PLA2G4B, PLA2G4D, PLA2G4E
